Gene lists read by software from the paper's tables and supplementary files (Rummagene). Names were converted to human gene symbols, whatever the organism studied; row order is not kept.

Genes (42): COL6A2, TTLL5, LAMB3, PRC1, LAMC2, GNA13, GPBAR1, ITGB4, COL1A2, RECQL, ATM, SRC, SHCBP1, FLNC, COL4A4, SHC2, FARP2, ACVR1C, CHEK2, PLK4, ARPC1B, NRDE2, ADAMTS14, LRRK2, CEP135, EXO1, OPTN, POLN, MOGS, SMC2, ARHGEF16, COL11A1, RRM2, CXCR1, MCPH1, SMAD6, COL12A1, SMAD4, PTPN11, SMC1B, FANCI, PARVB
Column: 40246_2025_Article_901.nxml-Table_1-Gene

Genes (87): ZW10, ZSCAN9, MPEG1, VWA7, PARVB, COL6A2, RDH13, PALD1, KCNH6, C2orf42, SLC6A16, SRC, STAB1, MOB3C, ATP8B3, SLC5A4, GUCA2A, ENTREP2, KDM8, TRPC4, ABCD4, FBXO25, RTKN, ZNF454, ATM, RSBN1L, ASB3, CYP27A1, IGSF10, NXN, KCNQ1, CRYAB, CXCR1, AMPH, MGAT1, MYO18B, ADAMTS6, SDS, LAMB3, IDE, SDCBP, KCNS1, ENDOD1, DENND2C, KIF16B, SLC15A4, FLNC, GNA13, ITIH3, PFKM, LTBP3, SEL1L, TTC28, MYRIP, CACNB2, ASAH1, BTBD9, RSF1, TUBG2, CELSR3, BDH2, RAB4B, RRAD, TYR, PIGS, CDH4, LRG1, GPR87, OGFOD2, KCNJ13, RGS14, IGSF22, GJA8, PFKFB4, PFAS, LMAN2, CEP135, HEATR6, SLC25A31, ATP8B4, COL11A1, SLC26A2, SH3TC2, TLR1, OR13J1, NRXN2, PTK7
Column: 40246_2025_901_MOESM2_ESM.xlsx-A_Missense-Unnamed_1

Genes (16): ISX, EXO1, LGALS3BP, GALNT5, ZNF408, ARRDC4, DDX51, OTOF, ZNF837, HEXB, ABCA8, CORO7, ALPK1, ZNF439, POLN, SEPTIN12
Column: 40246_2025_901_MOESM2_ESM.xlsx-B_STOP-Unnamed_1

Genes (14): PLK4, RGS9BP, ZXDA, CYBA, CIMAP2, KRTAP10-3, ESD, RPS6KB2, ZNF471, CFAP206, ARHGEF16, PKHD1L1, KRT83, CNTROB
Column: 40246_2025_901_MOESM2_ESM.xlsx-D_Frameshift-Unnamed_1

Genes (88): COL4A4, AAAS, ARNT2, SLC11A1, TCTN3, POLL, PDE12, FBN2, SLC9A3, HAL, COL12A1, AQR, TGFBI, SC5D, AMOTL2, MYH6, TMEM38A, PRC1, ECHDC1, ZNFX1, MOGS, ACVR1C, LRFN1, AAMP, UNC13A, ABCC6, APLP1, PRSS16, PMP22, TEX14, OTOF, LRRK2, DMBT1, SLC7A8, SLC6A18, NRDE2, EZR, ABCD4, ADAMTS14, RNF121, ITGB4, TARS2, TRPS1, MOV10L1, ABCA12, CHEK2, GPRC5C, MED13L, SESN1, ACOT11, PTPN11, SMC1B, LRBA, TGM5, GRIK4, SENP6, SMC2, ABCD2, RBM20, NOL4, EPB41, PDPR, TPGS2, BEST3, ECE1, CPXM2, KRT6B, BRPF3, PKN3, LAMC2, TTC21B, STAB1, COL1A2, FOXN1, NAT10, AHR, DNAH3, ANO1, PLCL1, PROS1, RRM2, ARPC1B, ABCC10, UTP20, DNAH2, ZHX1, WDR19, MYH7
Column: 40246_2025_901_MOESM3_ESM.xlsx-A_Missense-Unnamed_1

Genes (14): ANKRD53, ENDOV, ZMYND15, RECQL, GCFC2, SHCBP1, DMBT1, THUMPD2, PNLIPRP1, MPP3, LAP3, FANCI, BEND4, ALDH16A1
Column: 40246_2025_901_MOESM3_ESM.xlsx-B_STOP-Unnamed_1

Genes (9): ZNF347, CDK18, DNAH14, CERK, MPG, TTLL5, FAM177A1, SRBD1, NOMO1
Column: 40246_2025_901_MOESM3_ESM.xlsx-C_Splice-Unnamed_1

Genes (21): SMAD4, DNAH17, SHC2, LRWD1, OPTN, MCPH1, FNDC8, ABCC4, SMAD6, PIWIL3, PDIA2, CAT, FARP2, CCDC68, AGTPBP1, ESPN, INSC, TMPRSS9, WDR41, ADAMTS10, GPBAR1
Column: 40246_2025_901_MOESM3_ESM.xlsx-D_Frameshift-Unnamed_1

Genes (91): ENDOD1, SEC23IP, SRC, CERK, HAL, AQR, ARHGEF16, SHC2, PRC1, KCNQ1, WDR3, BRPF3, OPTN, TTLL5, ALDH16A1, ESPN, SHCBP1, ITIH3, EZR, SMC1B, GPBAR1, ATP8B4, PLK4, LAMC2, NAT10, LAMB3, WDR41, COL4A4, LRRK2, DNAH3, ITGB4, ARNT2, NRXN2, ATP8B3, SMAD4, FANCI, RRM2, TLR1, POLN, COL11A1, ZW10, IDE, KRT6B, RTKN, AHR, MYO18B, GNA13, PKN3, LGALS3BP, WDR19, CEP135, COL1A2, EPB41, CHEK2, KCNJ13, TEX14, SMC2, DNAH2, DNAH17, ACVR1C, MYH7, PFKFB4, MCPH1, MYH6, PTPN11, SMAD6, EXO1, HEXB, PFKM, KIF16B, COL12A1, PARVB, CXCR1, LMAN2, COL6A2, GRIK4, ASAH1, AAMP, MOGS, ATM, CDK18, SEPTIN12, TRPM4, ADAMTS14, FLNC, KRT83, FARP2, UTP20, NRDE2, TTC21B, ARPC1B
Column: 40246_2025_901_MOESM4_ESM.xlsx-string_MCL_cluster_genes-Unnamed_5

Genes (7): APCDD1, TRPM4, HDAC5, CYBA, SLC15A4, SRC, PTK7
Column: 40246_2025_901_MOESM5_ESM.xlsx-Sheet1-Unnamed_1

Genes (48): ZNF845, SORL1, C3AR1, INPP5D, ACAA1, OTUD3, ELANE, NOTCH4, PDE5A, NRXN1, OR5V1, UGT3A1, TSC2, MLH1, RCBTB1, WFS1, MICB, WDFY4, GRK5, MSH2, TUBD1, PDXDC1, F2RL1, CLN8, CAPN5, HAO2, CLMN, AK2, AGBL2, TMC2, FER1L6, UPK3A, SOCS6, LRP1B, ADCK1, CFAP418, LSMEM2, TRPM2, ATP5F1B, CEP76, DUOX2, CRELD2, SEMA4G, PTER, RAB33B, DNAH8, IQCC, TGM6
Column: 40246_2025_901_MOESM6_ESM.xlsx-Sheet1-Unnamed_1

Genes (115): PRC1, COL4A4, EXO1, CEP135, PLK4, SEL1L, GNA13, DNAH17, ALDH16A1, CERK, ATP8B4, MYO18B, OPTN, AQR, SHCBP1, KCNQ1, MYH6, MPEG1, ITIH3, HEXB, ASAH1, AK2, WDR19, MSH2, TTLL5, COL1A2, GPBAR1, SEC23IP, EZR, FANCI, DUOX2, DNAH8, TTC21B, COL11A1, BRPF3, MOGS, TLR1, NRXN2, SMAD6, PKN3, ATP8B3, COL12A1, NAT10, ESPN, GRIK4, RECQL, INPP5D, ARNT2, KCNJ13, POLN, AAMP, TEX14, SMC2, LMAN2, WDFY4, CHEK2, MYH7, TRPM4, FARP2, ARHGEF16, LGALS3BP, C3AR1, ACAA1, PTPN11, ACVR1C, ACOT11, PFKM, CYBA, LRRK2, RTKN, ATM, SEPTIN12, DNAH3, KRT83, NRXN1, LAMB3, ECHDC1, ATP5F1B, WDR41, ADAMTS14, DNAH2, AHR, KIF16B, F2RL1, GRK5, UGT3A1, WDR3, CEP76, EPB41, IDE, RRM2, SMAD4, MCPH1, ENDOD1, UTP20, ITGB4, NRDE2, KRT6B, NOTCH4, LAMC2, PARVB, CDK18, SHC2, ARPC1B, SMC1B, PFKFB4, CXCR1, HAO2, SRC, ZW10, CAT, MLH1, FLNC, COL6A2, HAL
Column: 40246_2025_901_MOESM7_ESM.xlsx-string_MCL_clusters-Unnamed_5

Paper: PMC12849417
